Paper: PMC11213927
Source: Rummagene, which extracts columns of genes from supplementary tables. Genes are given as human symbols even where the study used another organism, and not in the table's order.

Column: 41598_2024_66020_MOESM1_ESM.xlsx-Primers-SLC14A1; 41598_2024_66020_MOESM2_ESM.docx-1-SLC14A1
Genes (11): CCNA2 CCNB1 CCNB2 CCNB3 CCNE1 CCNE2 CDK1 CDK2 CDK3 CDK4 MYC
